Gene lists read by software from the paper's tables and supplementary files (Rummagene). Names were converted to human gene symbols, whatever the organism studied; row order is not kept.

Genes (45): ACTA2 BMP4 C1QBP C5AR2 CCL2 CD74 CLEC3B COL14A1 COL1A2 CXCL1 CXCL12 CXCL14 CXCL8 DCN EPAS1 FAP FBLN1 H2AB1 HAS1 HAS2 HSF1 IKBKB IL11 IL1B IL6 ITGB1 LIF MMP11 MMP2 MYH11 MYL9 NOTCH3 NR2F2 PDGFA PDGFRA PDGFRB PDPN POSTN ROS1 SCRG1 TAGLN TGFB1 TNC TPM1 TPM2
Column: Table_1.XLSX-Sheet1-PMID_34635121
Caption: First, 56 marker genes (**Supplementary Table 1**)  56 CAFs markers were collected from literature  Click here for additional data file

Paper: PMC9035939
